Gene lists read by software from the paper's tables and supplementary files (Rummagene). Names were converted to human gene symbols, whatever the organism studied; row order is not kept.

Genes (12): ABCA7, APOE, CACNA1C, GRIA2, KDM4B, KIAA0319, NEDD4, PPP1R1C, PTPRS, TOMM40, VPS28, ZNF746
Column: v2.xml-Table_1-Unnamed_1

Genes (5): ABCA1, APOE, NLRC5, SIDT2, SORT1
Column: v2.xml-Table_2-Gene_V2G

Paper: PMC12120188
